Paper: PMC6005867
Gene lists read by software from the paper's tables and supplementary files (Rummagene). Names were converted to human gene symbols, whatever the organism studied; row order is not kept.

Column: Table_3.XLSX-all_patients-Unnamed_0
Caption: we found pronounced differences between the values of the variability V (see Supplementary Table **3**)  Excel file which summarizes the values of Taylor's parameters V and β. In the file you can see information about each individual of this study: number of OTUs, times, mean of absolute frequencies, standard deviation of absolute frequencies, weighted values for V, β and their errors, and weighted values of the standardization of both parameters with their respective errors  Click here for additional data file
Genes (10): C12orf57, C2, C3, C4A, C5, C6, C7, C9, HMX1, RLN2
